Paper: PMC10526509
Gene lists read by software from the paper's tables and supplementary files (Rummagene). Names were converted to human gene symbols, whatever the organism studied; row order is not kept.

Column: cancers-15-04628.nxml--Name
Caption: [36]. The shared features thus validate the method based on existing literature evidence (see **Table 10**)  The 13 features were identified using GradWise. Features that emerged in both TCGA and CGGA are shown in boldAgeIDH1/IDH2PTENNF1EGFRTP53PIK3R1ATRXPDGFRANOTCH1GRIN2AMUC16 (CA-125)CIC
Genes (5): ATRX IDH1 TP53 EGFR PTEN

Column: cancers-15-04628.nxml--Name_1
Genes (8): PIK3R1 NF1 CIC PIK3CA NOTCH1 RB1 FUBP1 MUC16

Column: cancers-15-04628.nxml--Name_2
Genes (7): CSMD3 IDH2 PDGFRA FAT4 SMARCA4 BCOR GRIN2A

Column: cancers-15-04628.nxml--Feature
Genes (9): ATRX EGFR IDH1 GRIN2A NOTCH1 CIC TP53 PIK3R1 PDGFRA
